Paper: PMC11236318
Gene lists read by software from the paper's tables and supplementary files (Rummagene). Names were converted to human gene symbols, whatever the organism studied; row order is not kept.

Column: aging-16-205931-s002.xlsx-VEGF_DEGs_diff-Supplementary_Table_1_The_upregulated_and_downregulated_VEGF_production-related_genes_VPRGs_and_their_analogous_logFC_values
Genes (22): ADAMTS3 ADORA2B AQP4 ARNT ATF4 BRCA1 C3AR1 C5AR1 CCBE1 CCR2 CXCL17 GATA4 HPSE IL1B IL6 IL6R NDRG2 NODAL NOX1 PTGS2 SULF2 TNF
